Paper: PMC7901041
Source: Rummagene, which extracts columns of genes from supplementary tables. Genes are given as human symbols even where the study used another organism, and not in the table's order.

Column: JO2020-8811487.nxml--ALK
Caption: had a better PFS than patients with wild-type BRCA2 (6.7 versus 4.5 months, P=0.046) (**Table 5**)  Effect of mutation status on PFS after first-line chemotherapyTP53WTMutantRB1SMAD4NOTCH1PTENFGFR1KDRPIK3CAROS1BRCA2ERBB4
Genes (8): AKT1, AR, CCND1, ERBB4, FLT3, KIT, NTRK1, RB1

Column: JO2020-8811487.nxml--BRAF
Genes (8): APC, CD74, CYP2D6, ESR1, HRAS, MAP2K1, NTRK2, SMAD4

Column: JO2020-8811487.nxml--EGFR
Genes (8): ARAF, CDK4, DPYD, FGF19, IDH1, MTOR, NTRK3, SMO

Column: JO2020-8811487.nxml--ERBB2
Genes (8): ATM, CDK6, FGF3, IDH2, MYC, PDGFRA, STK11, UGT1A1

Column: JO2020-8811487.nxml--KRAS
Genes (7): AXL, CDKN2A, FGF4, IGF1R, NF1, PIK3CA, TOP2A

Column: JO2020-8811487.nxml--MET
Genes (7): BCL2L11, CTNNB1, FGFR1, JAK1, NOTCH1, PTCH1, TP53

Column: JO2020-8811487.nxml--RET
Genes (7): BRCA1, DDR2, FGFR2, JAK2, NRAS, PTEN, TSC1

Column: JO2020-8811487.nxml--ROS1
Genes (7): BRCA2, ERBB3, FGFR3, KDR, NRG1, RAF1, TSC2
